Paper: PMC10898997
Source: Rummagene, which extracts columns of genes from supplementary tables. Genes are given as human symbols even where the study used another organism, and not in the table's order.

Column: 10-1055-s-0044-1781456.nxml-Table_5-Gene_s_investigated
Genes (5): DOCK4 DCDC2 ROBO1 DNAAF4 KIAA0319
